Source: Rummagene, which extracts columns of genes from supplementary tables. Genes are given as human symbols even where the study used another organism, and not in the table's order.

Genes (11): ACTB, AKT2, CDH1, CDH2, MMP7, MMP9, SNAI1, SNAI2, VIM, ZEB1, ZEB2
Column: 12931_2020_1491_MOESM1_ESM.docx-0-Name
Caption: [22]. The primer sequences used in this study are listed in Supplementary Additional file **1**  Additional file 1: Table S1. The sequences of primers used in our study

Paper: PMC7466426
